Paper: PMC13582294 (part 1 of 2)
Source: Rummagene, which extracts columns of genes from supplementary tables. Genes are given as human symbols even where the study used another organism, and not in the table's order.

Column: 11626_2025_1113_MOESM8_ESM.xlsx-Top1000GenesP11-Human_Gene_Name
Genes (530): AARS1, ABCC11, ABRACL, ACP1, ACTB, ACTR3, ACVRL1, ADRM1, AEBP1, AHCY, AHNAK, AK2, AKR1B1, ALDOA, ANGPTL1, ANGPTL4, ANXA1, ANXA11, ANXA13, ANXA2, ANXA4, ANXA5, ANXA8, APP, ARF5, ARHGDIA, ARL17A, ARL6IP5, ARPC1A, ARPC1B, ARPC2, ARPC3, ATF3, ATF4, ATL3, ATP1A1, ATP5F1A, ATP5F1B, ATP5F1C, ATP5F1D, ATP5MGL, ATP5PB, ATP5PD, ATP5PO, BCAP31, BGN, BIRC3, BSG, BTF3, BTG2, BZW1, C18orf32, C1QTNF12, C7orf57, CALD1, CALM2, CALML3, CALU, CANX, CAP1, CAPG, CAPN11, CAPN2, CAPNS1, CAPNS2, CAPZA2, CAPZA3, CAPZB, CAST, CAVIN1, CAVIN2, CBS, CBX3, CCN1, CCN2, CCND2, CCNG1, CCT2, CCT3, CCT4, CCT5, CCT6B, CCT7, CCT8, CD34, CD63, CD81, CD99, CDH11, CDK1, CDV3, CFL1, CFL2, CHAC1, CHCHD2, CLDN19, CLEC4F, CLIC4, CLSPN, CLU, CMTM7, CNBP, CNN3, CNP, COG4, COL1A1, COL6A1, COL6A2, COL8A2, COLEC12, COPE, COTL1, COX4I1, COX5A, COX5B, COX6A2, COX7A2L, COX7C, COXFA4, CRIP3, CRTAP, CSDE1, CSRP1, CST3, CST8, CSTB, CTHRC1, CTNNA1, CTNNB1, CTSB, CTSD, CTSK, CTSZ, CXCL14, CYB5R3, CYC1, DAP, DAPL1, DBI, DCN, DCTN2, DDOST, DDX21, DDX5, DERL1, DLX3, DNAJA4, DNAJC5G, DUSP5, DYNC1H1, DYNLL1, DYNLL2, ECM1, ECM2, EDF1, EEF1B2, EEF1D, EEF1G, EFEMP2, EGR4, EIF1, EIF1AX, EIF2S2, EIF3CL, EIF3F, EIF3H, EIF3I, EIF3M, ELOC, EML2, EMP1, ENO1, EPS15, ESYT2, ETFA, FAH, FAU, FBXO2, FGFBP2, FHL3, FIBIN, FILIP1L, FKBP10, FKBP2, FKBP7, FKBP9, FLNA, FLOT2, FN1, FOSB, FRK, FSTL1, FTH1, GAPDHS, GARS1, GDI2, GFPT2, GLT8D1, GLUD2, GLUL, GPC1, GPC6, GPI, GPM6B, GSN, GSR, GSTO1, GSTP1, GSTT2B, GULP1, H1-0, H1-10, H2AZ1, H2AZ2, HABP4, HDLBP, HES1, HES5, HEY1, HGD, HINT1, HMGB1, HMGB2, HMOX1, HNRNPA0, HOPX, HOXB9, HPD, HSP90AA1, HSP90AB1, HSP90B1, HSPA2, HSPA5, HSPA8, HSPD1, HSPE1, HTRA1, HYAL4, HYPK, ID1, ID2, IDH2, INSC, INSIG1, ITGA10, ITGAV, ITGB1, ITM2B, JUNB, JUND, JUP, KDELR2, KLF4, KLF6, LASP1, LDHB, LGALS2, LGALS3, LMNA, LOX, LSM8, LTBP3, LUM, MAML1, MANF, MARCKS, MAT2A, MCL1, MDH1, MDH2, MDK, MESD, MFAP5, MFGE8, MID1, MMP14, MMP2, MSN, MTERF3, MTPN, MYADM, MYDGF, MYH9, MYL12A, MYL6, MYL9, NAP1L1, NDUFB10, NDUFS5, NDUFV3, NFE2L3, NME1, NMRK2, NPC2, NPM1, NR4A1, NSA2, NT5E, NUCB2, NUPR1, OAZ1, ODC1, OSTC, P4HA1, P4HA2, P4HB, PABPC1L2A, PCNA, PCOLCE, PDIA3, PDIA4, PDIA6, PDLIM1, PDLIM5, PERP, PFN1, PFN2, PGK2, PHB1, PHGDH, PHLDA2, PIM1, PKM, PLAT, PLOD1, PLOD2, PLOD3, PLP2, PLS3, PMPCB, POMP, POR, PPIA, PPP1CB, PRDX1, PRDX5, PRELP, PRRX1, PSAP, PSMA2, PSMA3, PSMA5, PSMA8, PSMB1, PSMB3, PSMB4, PSMB5, PSMB6, PSMB7, PSMC2, PSMC3, PSMC5, PSMD1, PSMD4, PSMD6, PSMD8, PTGES3, PTGR1, QDPR, RAB2A, RABAC1, RACK1, RAN, RBM3, RBMS1, RBX1, RECK, REEP5, RND3, ROMO1, RPL10A, RPL10L, RPL11, RPL12, RPL13, RPL13A, RPL14, RPL15, RPL17, RPL18, RPL18A, RPL19, RPL21, RPL22, RPL22L1, RPL23, RPL24, RPL26, RPL27, RPL27A, RPL28, RPL29, RPL3, RPL30, RPL31, RPL34, RPL35, RPL35A, RPL37, RPL38, RPL39, RPL4, RPL5, RPL7, RPL7A, RPL8, RPL9, RPLP0, RPLP1, RPLP2, RPN1, RPN2, RPS12, RPS13, RPS14, RPS15, RPS16, RPS17, RPS19, RPS2, RPS20, RPS21, RPS24, RPS28, RPS3A, RPS4Y1, RPS5, RPS7, RPS8, RPS9, RPSA2, RSL24D1, RSU1, RTN4, S100A13, S100A16, S100G, SAA4, SDC2, SDC3, SDCBP2, SEC61A1, SEC61B, SELENBP1, SELENOF, SEMA3C, SEPTIN14, SEPTIN2, SEPTIN7, SEPTIN9, SERBP1, SERINC1, SERPINB8, SERPINE1, SERPINF1, SERPINH1, SET, SF3B5, SFN, SH3BGRL, SH3BGRL3, SLC1A5, SLC25A3, SLC25A6, SLC2A13, SLC44A2, SLC6A6, SLC75A1, SMDT1, SND1, SNRPB, SNRPE, SNX3, SOD1, SPACA4, SPARC, SPON1, SPPL2A, SPTBN1, SQSTM1, SSPN, SSR1, SSR2, SSR3, SSR4, STC2, STT3A, SUMO3, SURF4, TAGLN, TARS1, TCP1, TFRC, TGFB3, THAP7, THBS1, THBS2, TIMP2, TIMP3, TKTL2, TMED10, TMED3, TMED9, TMEM258, TPI1, TPM1, TPM3, TPM4, TSC22D3, TSPAN4, TSTD1, TUBA4A, TUBB4B, TXN, TXNDC5, UBN2, UQCRB, VCL, VCP, VDAC2, VDAC3, WDR1, WDR83OS, WLS, WNT9A, XBP1, YBX1, YWHAB, ZFP36L1, ZNF706

Column: 11626_2025_1113_MOESM8_ESM.xlsx-Top1000GenesP11-Human_Gene_ID
Genes (529): AARS1, ABCC11, ABRACL, ACP1, ACTB, ACTR3, ACVRL1, ADRM1, AEBP1, AHCY, AHNAK, AK2, AKR1B1, ALDOA, ANGPTL1, ANGPTL4, ANXA1, ANXA11, ANXA13, ANXA2, ANXA4, ANXA5, ANXA8, APP, ARF5, ARHGDIA, ARL17A, ARL6IP5, ARPC1A, ARPC1B, ARPC2, ARPC3, ATF3, ATF4, ATL3, ATP1A1, ATP5F1A, ATP5F1B, ATP5F1C, ATP5F1D, ATP5MGL, ATP5PB, ATP5PD, ATP5PO, BCAP31, BGN, BIRC3, BSG, BTF3, BTG2, BZW1, C18orf32, C1QTNF12, C7orf57, CALD1, CALM2, CALML3, CALU, CANX, CAP1, CAPG, CAPN11, CAPN2, CAPNS1, CAPNS2, CAPZA2, CAPZA3, CAPZB, CAVIN1, CAVIN2, CBS, CBX3, CCN1, CCN2, CCND2, CCNG1, CCT2, CCT3, CCT4, CCT5, CCT6B, CCT7, CCT8, CD34, CD63, CD81, CD99, CDH11, CDK1, CDV3, CFL1, CFL2, CHAC1, CHCHD2, CLDN19, CLEC4F, CLIC4, CLSPN, CLU, CMTM7, CNBP, CNN3, CNP, COG4, COL1A1, COL6A1, COL6A2, COL8A2, COLEC12, COPE, COTL1, COX4I1, COX5A, COX5B, COX6A2, COX7A2L, COX7C, COXFA4, CRIP3, CRTAP, CSDE1, CSRP1, CST3, CST8, CSTB, CTHRC1, CTNNA1, CTNNB1, CTSB, CTSD, CTSK, CTSZ, CXCL14, CYB5R3, CYC1, DAP, DAPL1, DBI, DCN, DCTN2, DDOST, DDX21, DDX5, DERL1, DLX3, DNAJA4, DNAJC5G, DUSP5, DYNC1H1, DYNLL1, DYNLL2, ECM1, ECM2, EDF1, EEF1B2, EEF1D, EEF1G, EFEMP2, EGR4, EIF1, EIF1AX, EIF2S2, EIF3CL, EIF3F, EIF3H, EIF3I, EIF3M, ELOC, EML2, EMP1, ENO1, EPS15, ESYT2, ETFA, FAH, FAU, FBXO2, FGFBP2, FHL3, FIBIN, FILIP1L, FKBP10, FKBP2, FKBP7, FKBP9, FLNA, FLOT2, FN1, FOSB, FRK, FSTL1, FTH1, GAPDHS, GARS1, GDI2, GFPT2, GLT8D1, GLUD2, GLUL, GPC1, GPC6, GPI, GPM6B, GSN, GSR, GSTO1, GSTP1, GSTT2B, GULP1, H1-0, H1-10, H2AZ1, H2AZ2, HABP4, HDLBP, HES1, HES5, HEY1, HGD, HINT1, HMGB1, HMGB2, HMOX1, HNRNPA0, HOPX, HOXB9, HPD, HSP90AA1, HSP90AB1, HSP90B1, HSPA2, HSPA5, HSPA8, HSPD1, HSPE1, HTRA1, HYAL4, HYPK, ID1, ID2, IDH2, INSC, INSIG1, ITGA10, ITGAV, ITGB1, ITM2B, JUNB, JUND, JUP, KDELR2, KLF4, KLF6, LASP1, LDHB, LGALS2, LGALS3, LMNA, LOX, LSM8, LTBP3, LUM, MAML1, MANF, MARCKS, MAT2A, MCL1, MDH1, MDH2, MDK, MESD, MFAP5, MFGE8, MID1, MMP14, MMP2, MSN, MTERF3, MTPN, MYADM, MYDGF, MYH9, MYL12A, MYL6, MYL9, NAP1L1, NDUFB10, NDUFS5, NDUFV3, NFE2L3, NME1, NMRK2, NPC2, NPM1, NR4A1, NSA2, NT5E, NUCB2, NUPR1, OAZ1, ODC1, OSTC, P4HA1, P4HA2, P4HB, PABPC1L2A, PCNA, PCOLCE, PDIA3, PDIA4, PDIA6, PDLIM1, PDLIM5, PERP, PFN1, PFN2, PGK2, PHB1, PHGDH, PHLDA2, PIM1, PKM, PLAT, PLOD1, PLOD2, PLOD3, PLP2, PLS3, PMPCB, POMP, POR, PPIA, PPP1CB, PRDX1, PRDX5, PRELP, PRRX1, PSAP, PSMA2, PSMA3, PSMA5, PSMA8, PSMB1, PSMB3, PSMB4, PSMB5, PSMB6, PSMB7, PSMC2, PSMC3, PSMC5, PSMD1, PSMD4, PSMD6, PSMD8, PTGES3, PTGR1, QDPR, RAB2A, RABAC1, RACK1, RAN, RBM3, RBMS1, RBX1, RECK, REEP5, RND3, ROMO1, RPL10A, RPL10L, RPL11, RPL12, RPL13, RPL13A, RPL14, RPL15, RPL17, RPL18, RPL18A, RPL19, RPL21, RPL22, RPL22L1, RPL23, RPL24, RPL26, RPL27, RPL27A, RPL28, RPL29, RPL3, RPL30, RPL31, RPL34, RPL35, RPL35A, RPL37, RPL38, RPL39, RPL4, RPL5, RPL7, RPL7A, RPL8, RPL9, RPLP0, RPLP1, RPLP2, RPN1, RPN2, RPS12, RPS13, RPS14, RPS15, RPS16, RPS17, RPS19, RPS2, RPS20, RPS21, RPS24, RPS28, RPS3A, RPS4Y1, RPS5, RPS7, RPS8, RPS9, RPSA2, RSL24D1, RSU1, RTN4, S100A13, S100A16, S100G, SAA4, SDC2, SDC3, SDCBP2, SEC61A1, SEC61B, SELENBP1, SELENOF, SEMA3C, SEPTIN14, SEPTIN2, SEPTIN7, SEPTIN9, SERBP1, SERINC1, SERPINB8, SERPINE1, SERPINF1, SERPINH1, SET, SF3B5, SFN, SH3BGRL, SH3BGRL3, SLC1A5, SLC25A3, SLC25A6, SLC2A13, SLC44A2, SLC6A6, SLC75A1, SMDT1, SND1, SNRPB, SNRPE, SNX3, SOD1, SPACA4, SPARC, SPON1, SPPL2A, SPTBN1, SQSTM1, SSPN, SSR1, SSR2, SSR3, SSR4, STC2, STT3A, SUMO3, SURF4, TAGLN, TARS1, TCP1, TFRC, TGFB3, THAP7, THBS1, THBS2, TIMP2, TIMP3, TKTL2, TMED10, TMED3, TMED9, TMEM258, TPI1, TPM1, TPM3, TPM4, TSC22D3, TSPAN4, TSTD1, TUBA4A, TUBB4B, TXN, TXNDC5, UBN2, UQCRB, VCL, VCP, VDAC2, VDAC3, WDR1, WDR83OS, WLS, WNT9A, XBP1, YBX1, YWHAB, ZFP36L1, ZNF706

Column: 11626_2025_1113_MOESM9_ESM.xlsx-Top1000GenesP20-Human_Gene_Name
Genes (535): ABCC11, ABRACL, ACP1, ACTB, ACVRL1, ADD1, AEBP1, AHCY, AHNAK, AK2, AKAP12, AKR1B1, ALDOA, ANGPTL1, ANXA1, ANXA11, ANXA13, ANXA2, ANXA4, ANXA5, ANXA8, APP, ARF5, ARHGDIA, ARL6IP5, ARPC1A, ARPC1B, ARPC2, ARPC3, ATF4, ATL3, ATP5F1A, ATP5F1B, ATP5F1C, ATP5MGL, ATP5PB, ATP5PD, ATP5PO, BCAP31, BGN, BIRC3, BSG, BTF3, BZW1, C18orf32, C1QTNF12, C5orf15, C7orf57, CALD1, CALM2, CALML3, CALU, CANX, CAP1, CAPG, CAPN11, CAPNS1, CAPNS2, CAPZA2, CAPZB, CAST, CAVIN1, CAVIN2, CBS, CBX3, CCN1, CCN2, CCN4, CCND2, CCNG1, CCT2, CCT4, CCT5, CCT6B, CCT7, CCT8, CD276, CD34, CD63, CD81, CD99, CDH11, CDK1, CDV3, CFL1, CFL2, CHAC1, CHCHD2, CLDN19, CLEC4F, CLIC4, CLSPN, CLU, CMTM7, CNBP, CNN3, CNP, COG4, COL10A1, COL1A1, COL6A1, COL6A2, COL8A2, COLEC12, COPE, COPZ2, COTL1, COX4I1, COX5A, COX5B, COX6A2, COX6B2, COX7A2L, COX7C, COXFA4, CPNE1, CRIP3, CRTAP, CSDE1, CSRP1, CST3, CST8, CSTB, CTHRC1, CTNNA1, CTNNB1, CTSB, CTSD, CTSZ, CUTA, CXCL12, CYB5R3, DAP, DAPL1, DBI, DCN, DCTN2, DDOST, DDX21, DERL1, DLX3, DNAJC5G, DYNC1H1, DYNLL1, DYNLL2, DYNLRB2, ECM1, ECM2, EDF1, EEF1B2, EEF1D, EEF1G, EFEMP2, EIF1, EIF1AX, EIF2S2, EIF3CL, EIF3F, EIF3G, EIF3H, EIF3I, EIF3M, ELOB, ELOC, EML2, EMP1, ENO1, EPS15, ESYT2, ETFA, FADS3, FAH, FAU, FBXO2, FERMT2, FGFBP1, FGFBP2, FHL3, FKBP10, FKBP2, FKBP7, FKBP9, FLNA, FLOT2, FN1, FSTL1, FTH1, GANAB, GAPDHS, GARS1, GDI2, GFPT2, GGCX, GJA1, GLT8D1, GLUD2, GLUL, GNAI2, GPC1, GPC6, GPI, GPM6B, GSN, GSR, GSTO1, GSTP1, GSTT2B, GULP1, H1-0, H1-10, H2AZ1, H2AZ2, HAGH, HDLBP, HES5, HGD, HINT1, HMGB1, HMGB2, HMOX1, HNRNPA0, HOXB9, HPD, HSP90AA1, HSP90AB1, HSP90B1, HSPA2, HSPA5, HSPA8, HSPD1, HYAL4, HYPK, ID1, ID2, IDH2, IDH3G, IFITM5, INSC, INSIG1, ITGA10, ITGAV, ITGB1, ITGB3, ITM2B, JUNB, JUP, KANK4, KARS1, KDELR2, LASP1, LDHB, LGALS2, LGALS3, LMAN1, LMNA, LOX, LOXL3, LRRC17, LSM8, LTBP3, LUM, MAML1, MANF, MARCKS, MAT2A, MCL1, MDH1, MDH2, MDK, MESD, MFAP2, MFAP5, MFGE8, MID1, MMP14, MMP2, MRC2, MSN, MTERF3, MTPN, MYADM, MYDGF, MYH9, MYL12A, MYL6, MYL9, NAP1L1, NBL1, NCEH1, NDUFB10, NDUFB2, NDUFS5, NDUFV3, NFE2L3, NID1, NME1, NMRK2, NPC2, NSA2, NT5E, NUCB2, NUPR1, OAZ1, OLFML1, OSTC, P4HA1, P4HA2, P4HB, PABPC1L2A, PAPLN, PARVA, PCBD1, PCOLCE, PDIA3, PDIA4, PDIA6, PDLIM1, PERP, PFN1, PFN2, PGK2, PHB1, PHGDH, PHLDA2, PKM, PKP3, PLAT, PLOD1, PLOD2, PLOD3, PLP2, PLS3, PMPCB, POMP, POR, PPIA, PPP1CB, PRDX1, PRDX5, PRELP, PRKCSH, PRRX1, PRSS23, PSAP, PSMA2, PSMA3, PSMA5, PSMB1, PSMB2, PSMB3, PSMB4, PSMB7, PSMC1, PSMC2, PSMC3, PSMC5, PSMD1, PSMD4, PSMD6, PSMD8, PTGES3, PTGR1, QDPR, RAB2A, RABAC1, RAC1, RACK1, RAN, RBM3, RBMS1, RBX1, RECK, REEP5, RELT, RHBDF1, ROMO1, RPL10A, RPL10L, RPL11, RPL12, RPL13, RPL13A, RPL14, RPL15, RPL17, RPL18, RPL18A, RPL19, RPL21, RPL22, RPL22L1, RPL23, RPL24, RPL26, RPL27, RPL27A, RPL28, RPL29, RPL3, RPL30, RPL31, RPL34, RPL35, RPL35A, RPL37, RPL38, RPL39, RPL4, RPL5, RPL7, RPL7A, RPL8, RPL9, RPLP0, RPLP1, RPLP2, RPN1, RPN2, RPS12, RPS13, RPS14, RPS15, RPS16, RPS17, RPS19, RPS2, RPS20, RPS21, RPS24, RPS28, RPS3A, RPS4Y1, RPS5, RPS7, RPS8, RPS9, RPSA2, RRBP1, RSL24D1, RSU1, RTN4, S100A13, S100A16, S100G, SAA4, SDC2, SDC3, SDCBP2, SEC24D, SEC61A1, SEC61B, SELENBP1, SELENOF, SEMA3C, SEPTIN14, SEPTIN2, SEPTIN7, SEPTIN9, SERBP1, SERINC1, SERPINB8, SERPINE1, SERPINF1, SERPINH1, SFN, SH3BGRL, SH3BGRL3, SLC1A5, SLC25A3, SLC25A6, SLC2A13, SLC44A2, SLC6A6, SLC75A1, SMDT1, SND1, SNRPB, SNX3, SOD1, SPACA4, SPARC, SPON1, SPPL2A, SPTBN1, SSPN, SSR1, SSR2, SSR3, SSR4, STC2, STT3A, SUMO3, SURF4, TAGLN, TCP1, TFRC, TGFB3, THBS1, THBS2, TIMP2, TIMP3, TKTL2, TLN1, TMED10, TMED3, TMED9, TMEM258, TMEM59, TNS1, TPI1, TPM1, TPM3, TPM4, TSPAN4, TSTD1, TUBA4A, TUBB4B, TULP3, TXN, TXNDC5, UBN2, UFM1, UQCRB, VAMP3, VCL, VCP, VDAC2, VDAC3, WDR83OS, WLS, XBP1, YBX1, YWHAB, ZFP36L1, ZNF706

Column: 11626_2025_1113_MOESM9_ESM.xlsx-Top1000GenesP20-Human_Gene_ID
Genes (533): ABCC11, ABRACL, ACP1, ACTB, ACVRL1, ADD1, AEBP1, AHCY, AHNAK, AK2, AKAP12, AKR1B1, ALDOA, ANGPTL1, ANXA1, ANXA11, ANXA13, ANXA2, ANXA4, ANXA5, ANXA8, APP, ARF5, ARHGDIA, ARL6IP5, ARPC1A, ARPC1B, ARPC2, ARPC3, ATF4, ATL3, ATP5F1A, ATP5F1B, ATP5F1C, ATP5MGL, ATP5PB, ATP5PD, ATP5PO, BCAP31, BGN, BIRC3, BSG, BTF3, BZW1, C18orf32, C1QTNF12, C5orf15, C7orf57, CALD1, CALM2, CALML3, CALU, CANX, CAP1, CAPG, CAPN11, CAPNS1, CAPNS2, CAPZA2, CAPZB, CAVIN1, CAVIN2, CBS, CBX3, CCN1, CCN2, CCN4, CCND2, CCNG1, CCT2, CCT4, CCT5, CCT6B, CCT7, CCT8, CD276, CD34, CD63, CD81, CD99, CDH11, CDK1, CDV3, CFL1, CFL2, CHAC1, CHCHD2, CLDN19, CLEC4F, CLIC4, CLSPN, CLU, CMTM7, CNBP, CNN3, CNP, COG4, COL10A1, COL1A1, COL6A1, COL6A2, COL8A2, COLEC12, COPE, COPZ2, COTL1, COX4I1, COX5A, COX5B, COX6A2, COX6B2, COX7A2L, COX7C, COXFA4, CPNE1, CRIP3, CRTAP, CSDE1, CSRP1, CST3, CST8, CSTB, CTHRC1, CTNNA1, CTNNB1, CTSB, CTSD, CTSZ, CUTA, CXCL12, CYB5R3, DAP, DAPL1, DBI, DCN, DCTN2, DDOST, DDX21, DERL1, DLX3, DNAJC5G, DYNC1H1, DYNLL1, DYNLL2, DYNLRB2, ECM1, ECM2, EDF1, EEF1B2, EEF1D, EEF1G, EFEMP2, EIF1, EIF1AX, EIF2S2, EIF3CL, EIF3F, EIF3G, EIF3H, EIF3I, EIF3M, ELOB, ELOC, EML2, EMP1, ENO1, EPS15, ESYT2, ETFA, FADS3, FAH, FAU, FBXO2, FERMT2, FGFBP1, FGFBP2, FHL3, FKBP10, FKBP2, FKBP7, FKBP9, FLNA, FLOT2, FN1, FSTL1, FTH1, GANAB, GAPDHS, GARS1, GDI2, GFPT2, GGCX, GJA1, GLT8D1, GLUD2, GLUL, GNAI2, GPC1, GPC6, GPI, GPM6B, GSN, GSR, GSTO1, GSTP1, GSTT2B, GULP1, H1-0, H1-10, H2AZ1, H2AZ2, HAGH, HDLBP, HES5, HGD, HINT1, HMGB1, HMGB2, HMOX1, HNRNPA0, HOXB9, HPD, HSP90AA1, HSP90AB1, HSP90B1, HSPA2, HSPA5, HSPA8, HSPD1, HYAL4, HYPK, ID1, ID2, IDH2, IDH3G, IFITM5, INSC, INSIG1, ITGA10, ITGAV, ITGB1, ITGB3, ITM2B, JUNB, JUP, KANK4, KARS1, KDELR2, LASP1, LDHB, LGALS2, LGALS3, LMAN1, LMNA, LOX, LOXL3, LRRC17, LSM8, LTBP3, LUM, MAML1, MANF, MARCKS, MAT2A, MCL1, MDH1, MDH2, MDK, MESD, MFAP2, MFAP5, MFGE8, MID1, MMP14, MMP2, MRC2, MSN, MTERF3, MTPN, MYADM, MYDGF, MYH9, MYL12A, MYL6, MYL9, NAP1L1, NCEH1, NDUFB10, NDUFB2, NDUFS5, NDUFV3, NFE2L3, NID1, NME1, NMRK2, NPC2, NSA2, NT5E, NUCB2, NUPR1, OAZ1, OLFML1, OSTC, P4HA1, P4HA2, P4HB, PABPC1L2A, PAPLN, PARVA, PCBD1, PCOLCE, PDIA3, PDIA4, PDIA6, PDLIM1, PERP, PFN1, PFN2, PGK2, PHB1, PHGDH, PHLDA2, PKM, PKP3, PLAT, PLOD1, PLOD2, PLOD3, PLP2, PLS3, PMPCB, POMP, POR, PPIA, PPP1CB, PRDX1, PRDX5, PRELP, PRKCSH, PRRX1, PRSS23, PSAP, PSMA2, PSMA3, PSMA5, PSMB1, PSMB2, PSMB3, PSMB4, PSMB7, PSMC1, PSMC2, PSMC3, PSMC5, PSMD1, PSMD4, PSMD6, PSMD8, PTGES3, PTGR1, QDPR, RAB2A, RABAC1, RAC1, RACK1, RAN, RBM3, RBMS1, RBX1, RECK, REEP5, RELT, RHBDF1, ROMO1, RPL10A, RPL10L, RPL11, RPL12, RPL13, RPL13A, RPL14, RPL15, RPL17, RPL18, RPL18A, RPL19, RPL21, RPL22, RPL22L1, RPL23, RPL24, RPL26, RPL27, RPL27A, RPL28, RPL29, RPL3, RPL30, RPL31, RPL34, RPL35, RPL35A, RPL37, RPL38, RPL39, RPL4, RPL5, RPL7, RPL7A, RPL8, RPL9, RPLP0, RPLP1, RPLP2, RPN1, RPN2, RPS12, RPS13, RPS14, RPS15, RPS16, RPS17, RPS19, RPS2, RPS20, RPS21, RPS24, RPS28, RPS3A, RPS4Y1, RPS5, RPS7, RPS8, RPS9, RPSA2, RRBP1, RSL24D1, RSU1, RTN4, S100A13, S100A16, S100G, SAA4, SDC2, SDC3, SDCBP2, SEC24D, SEC61A1, SEC61B, SELENBP1, SELENOF, SEMA3C, SEPTIN14, SEPTIN2, SEPTIN7, SEPTIN9, SERBP1, SERINC1, SERPINB8, SERPINE1, SERPINF1, SERPINH1, SFN, SH3BGRL, SH3BGRL3, SLC1A5, SLC25A3, SLC25A6, SLC2A13, SLC44A2, SLC6A6, SLC75A1, SMDT1, SND1, SNRPB, SNX3, SOD1, SPACA4, SPARC, SPON1, SPPL2A, SPTBN1, SSPN, SSR1, SSR2, SSR3, SSR4, STC2, STT3A, SUMO3, SURF4, TAGLN, TCP1, TFRC, TGFB3, THBS1, THBS2, TIMP2, TIMP3, TKTL2, TLN1, TMED10, TMED3, TMED9, TMEM258, TMEM59, TNS1, TPI1, TPM1, TPM3, TPM4, TSPAN4, TSTD1, TUBA4A, TUBB4B, TULP3, TXN, TXNDC5, UBN2, UFM1, UQCRB, VAMP3, VCL, VCP, VDAC2, VDAC3, WDR83OS, WLS, XBP1, YBX1, YWHAB, ZFP36L1, ZNF706
